Paper: PMC7974552 (part 3 of 3)
Source: Rummagene, which extracts columns of genes from supplementary tables. Genes are given as human symbols even where the study used another organism, and not in the table's order.

Column: mmc3.xlsx-cluster_N17_marker_genes-Unnamed_0
Genes (99): VAMP5 AFF3 APOD RGCC TUBA1A NECTIN2 EZR FXYD1 FTO PTP4A2 ANXA1 ERBB3 KLF6 CD74 TAGLN FABP5 TMEM176B GYPC DAB2 CAVIN1 GSN APOE RUNX1 BTG2 PRLR MYL9 RARRES2 SCGB3A1 ATP6V0B COL1A1 TGFBR2 LGALS3 ITM2A ELAPOR1 SMIM14 CFD TCF4 SGK1 MAL2 IGFBP7 NDRG2 MLPH SPARCL1 AREG WEE1 PSMB8 IFI16 CALD1 XBP1 SPARC GNG11 COX7A1 BATF GPX3 CSNK1A1 CCDC80 CA12 PLAC9 VMP1 CXCL2 LGALS1 IFITM3 ELOVL5 SFRP1 S100A4 LHFPL6 EFHD1 RAB11FIP1 CAV2 S100A14 STARD10 ABCD3 CAV1 TSHZ2 CXCL14 NCOA7 CXCL12 VIM TPM2 TIMP2 DCN SAT1 SPRY1 CLDN4 RAMP2 ATF3 ELF3 FASN IFI27 SLC38A1 DSP MFGE8 CALM1 RASEF MGST3 TIMP3 SLC39A6 NAMPT CRYAB

Column: mmc3.xlsx-cluster_N18_marker_genes-Unnamed_0
Genes (701): VDAC2 CLIC1 CFD ATP6V0E1 LMO4 SLC7A2 ITGA1 COL14A1 PPA1 LIMA1 FAM162B MRGPRF PTEN MT1X TMEM9B ELAPOR1 LAPTM4B PPDPF PROCR PLPP3 DCTN2 RPL36A ACADVL COL18A1 RBBP7 SMTN TACC1 ACTG1 MARCKSL1 TAGLN AVPR1A ATOX1 NDN PARM1 EPS8 PTPRF AKAP13 ROCK1 NUDT4 LIMCH1 CFAP97 MAP1B BBLN VCL HSPA2 CAPG MTHFD2L RPS14 B4GALT1 ARL6IP5 TUBA1C ISYNA1 KLF4 ADRA2A MAP1LC3A HOPX GADD45G PDCD4 KRT18 PPP1R15A TUBA1A MT1A SMDT1 WASF2 CD320 GPX4 NRP1 CYB5R3 ECRG4 C1R PKIG BSG COL15A1 DCXR RPS21 DSG2 ANGPTL4 CCL2 GJA4 PMEPA1 PLAAT3 RPS28 AOPEP VAMP8 LGI4 TNFSF12 COL4A1 SLC38A1 AIF1L HLA-E ID4 ADISSP PABPC1 RPL39 SUB1 STC2 CD74 DDR2 AOC3 ABI2 COL1A1 APOE HEBP2 TSTD1 DPYSL2 CD63 MCAM NFKBIA HYI PPP1R14A NINJ1 NT5C NHERF2 FADS3 HYAL2 PLAC9 RRAS HES1 MT-ATP6 MGP JAK1 TRIP6 SYTL2 RSU1 ATP6V1F TNS1 COL3A1 MAL2 PPP1R12A CD36 NBL1 SNCG SERF2 EFNA1 STOM SOX9 ARRDC3 LIMS1 SYNGR2 CSRP1 LMOD1 MT-ATP8 S100A10 SPECC1 ARHGAP15 TM4SF1 TRIB1 BTG2 CRIM1 TGFBI CD34 CARHSP1 PHLDA1 JAG1 TPD52 IGFBP5 RPL21 XBP1 GNAQ IFITM1 TSPAN6 ANXA6 ITGA6 HES4 SMIM3 CD99 TMED2 PGAM1 S100A13 CTDSP1 SRGN HLA-DPB1 PLIN2 COX4I2 ANXA11 ID1 GATA3 THBS4 NR2F2 COX5A RPL41 VWF RASL12 CD9 OCIAD2 GJC1 AXL SOD3 CNN3 OPTN ARL6IP1 SPARCL1 EBF1 MGST3 MGST1 MYLK PSMB1 CYB5A HLA-DPA1 SLIT3 PLPP2 SH3KBP1 SAT1 CRTAP SPARC ADCY3 FBLIM1 RERG PALMD USP53 DUSP1 EBF2 MDK OAZ2 RBP7 CLDN7 RBMS3 DAAM2 ASAP1 EDNRA SLC39A6 RPL13A KANK2 KIAA0040 ELF3 LGALS3 ABLIM1 ABTB1 ABCA8 DCN WEE1 YWHAE PDZK1IP1 RPL36 LGALS1 PAFAH1B3 LAMA4 ARHGAP1 RGS5 TAF10 FKBP8 PTP4A3 ARHGDIB ADIRF LAPTM4A GPM6B INPP4B MARCKS CAVIN1 RPS15A METAP2 GPX3 SERINC2 RRAD TNFRSF1A MYH9 GUCY1A1 MT1M RABAC1 C12orf57 RPS18 TINAGL1 REM1 FOS NUDT14 SLC2A3 LGALS3BP TC2N CLDN3 RAP2A KRR1 BHLHE40 A2M ABCC9 SFRP1 NEDD4L MT1E CSNK1A1 IGFBP2 MYL9 FXYD6 RPL23 PGF RPL17 PHC2 SEC14L1 CTNNBIP1 HEXIM1 ADAM10 RPL7 IER3 FABP5 GGCT CD24 LAMB2 NR3C1 CLDN5 C1QTNF1 PPP1CB CDH6 SDC4 MYO1B FLNA LIFR TPM3 SH3BP5 TNS2 AEBP1 HLA-DRA ITGB1BP1 SYCE1L LTF DKK3 RPL34 UQCRQ CTSL FAM13C CITED4 GAS6 GGT5 GEM SRSF7 ASXL1 MEF2C WFDC2 LEPROT EMP1 STARD10 RPL10A LMCD1 RPLP0 C11orf96 TMEM50A VASN RPS6 HIGD1B DTWD1 RPS19 TM4SF18 NPDC1 CNBP TFPI TNFSF10 RBMS1 AREG CXCL2 MTHFD2 LPP WTIP VWA1 PSME1 MYO1C CCN2 SLC38A2 TGFBR2 NOTCH3 BGN PDLIM1 PDLIM2 PRRX1 SCN4B CCL28 MAFF MT-ND3 ABRACL VASP MAML2 BNIP3L GYPC RBM47 KRT7 MSRB3 RBPJ H3-3B PDLIM7 KRT19 CTSC FRZB ARL4A RPL12 PCYOX1 ANXA3 ETS1 VIM STING1 S100A14 RCAN1 AGTR1 DUSP23 EID1 RGS16 RPS17 LPAR6 SCGB3A1 GRK5 EGFLAM LALBA TLE4 EPCAM MT-CYB CD151 C1orf21 JUNB HSPH1 SH3YL1 HLA-DRB1 NEDD9 NCK2 CAMK2N1 ISG20 COXFA4 EPHX1 AFDN THY1 LAMC1 TIMP3 LUM CYC1 ADH5 STEAP4 EFNB2 CRABP2 CD44 ASAH1 PPIB NUCB2 RPSA NEURL1B PLAT CCDC102B PHLDB1 RPS29 RARRES2 RPL38 TSPAN3 ARHGAP10 MFGE8 COX7A1 RFTN1 EDNRB TIMP1 ARHGEF17 CDH1 TAGLN2 ARPC5 HMGN1 TMEM134 PCBD1 GUCY1B1 GUCY1A2 RPL23A RAB25 CHPT1 CAV1 RPS15 GNAI1 SDC2 TLN1 CBX4 PAWR CALD1 TMBIM4 COL5A2 TESC COL5A3 IFITM3 RAMP2 RPL31 KLF6 COX7B RHOB PTK2 ANXA5 CLEC11A NID1 UBA2 PPIC CSN2 ACTB FLNB FGFR1 BBX HLA-DMA OST4 PLAAT4 CYSTM1 RUNX1 RPS4X IER5L TMSB10 CTSD ADAMTS1 RAB11FIP1 KRT8 FERMT2 TRIM28 RPS20 TSPAN13 PDE1A CCND2 CAVIN3 DDX5 ITM2C RPL28 TUBA1B NABP1 LRRFIP1 SMIM22 MT2A TPPP3 RPL27A CMTM6 IRX3 DHRS3 GNG11 ITIH5 PRMT1 ENG CRACR2B ARL5B RNASE1 TFF3 FUS SCGB2A2 ATP1B1 EPAS1 SORBS3 GADD45B DLC1 CCN1 SERPINH1 COL4A2 ID2 ELOVL5 DBI FXYD1 RGCC TCIM HNMT ILK MUC1 SNRK TPM1 S100A16 S100A4 ACTA2 VAMP2 CLU RBP1 PSIP1 ROCK2 TUBB4B ADD1 RPLP1 IFI27 PDE5A RPL15 DSP TRAF4 AP2M1 GSTO1 SLPI H1-10 PRXL2A ZYX SYNPO2 NTHL1 KCNJ8 RPS2 BAMBI FILIP1L RPS5 IGFBP6 UBA52 PDGFA UBC MGST2 CD81 INAFM1 FXYD3 FHL1 ACTN4 COL6A2 TRPS1 TGFB1I1 ASPN ERGIC3 PIGR SLCO3A1 ING1 AZGP1 TPD52L1 PECAM1 TAF7 NDRG2 CBX6 PODXL ATP5MC3 PLPP1 SVIP HINT1 APLP2 SOCS3 ZFP36 KTN1 EPB41L2 CCDC57 PDGFRB SERP1 MPRIP CALM2 PERP LY6E IFITM2 H2AJ PRKG1 COXFA4L2 CYGB LHFPL6 MIF CYBA CPE VEGFB ATP5F1B RAB34 MYADM FASN BCAM PCOLCE COX7C IFI27L2 SPINT2 RPL26 PTMS CBR1 KIAA1217 DEGS1 PELO RBPMS CRIP1 TPM2 NPC2 TSPAN15 TBX2 ZEB2 RPL4 IGFBP7 OAF CAMTA1 FRMD3 GSN CHCHD10 NICOL1 UGDH AQP1 CST3 KRTCAP3 TMED3 KRT15 ITM2A CLDN4 TPI1 EGFL7 RASD1 MAP3K20 SELENBP1 COL6A3 APOD ITGB1 RASL11A NCOA7 LBH COL6A1 NHERF1 SEMA5A ITGA7 PMP22 CSRP2 ATP5MJ JUN S100A1 RPL37A CAV2 CTSH TACSTD2 RPLP2 SGCE EFEMP2 EHD2 ARID5A TPM4 RPS16 ADGRF5 ADAM15 FHL2 SERPING1 SMIM14 NT5DC2 NBEAL1 ARID5B SDHD

Column: mmc3.xlsx-cluster_N19_marker_genes-Unnamed_0
Genes (85): DEK CXCL14 DHFR TYMS IGFBP7 IDH2 HMGB2 CXCL12 RAMP2 TUBB SPARCL1 DCN MZT2A RAD51AP1 TIMP3 HSPB1 TCF4 ID1 UBE2C CAV1 SELENOP H4C3 HSPA1A MZT2B CFD HNRNPA1 RRM2 RBP7 COL6A2 CKS1B GSN RANBP1 COX5A CCDC80 GAPDH HMGN2 PLAC9 ACTA2 TK1 SELENOM GGH IGFBP4 SERPING1 EMP1 HINT1 SOCS3 HLA-E STMN1 NPM1 LHFPL6 UBE2T GPX3 MYL9 ANP32B IFI27 TUBA1B ZWINT SMC4 HLA-DRA APOD EGR1 JUN COL1A1 CEBPD TXNIP MAD2L1 RRM1 LDHB DTYMK CENPU PTTG1 PLPP1 CENPF HMGB1 RARRES2 PCLAF NHERF2 ID3 H2AZ1 CENPM GNG11 NAP1L1 TMPO SLC25A5 LSM4

Column: mmc3.xlsx-cluster_N20_marker_genes-Unnamed_0
Genes (172): RERG TCIM IGFBP5 TMEM176A TPD52L1 PTPRE NR2F2 NTAN1 MMRN1 DMTN SPARC PPFIBP1 ARL4A CRYAB AREG LOX STMN1 MT1E SNCG CCL21 GNG11 CTSZ LYN IFI27 TSC22D1 PRSS23 FXYD6 SPARCL1 FOXC2 CRIP2 SPTBN1 SDCBP SHC1 CNN3 RELN RHOJ TSPAN13 TMEM176B RGCC PTMS PLSCR4 LMO2 AKAP12 S100A16 GUK1 TAGLN GPX3 FXYD1 TFPI NRP2 RAB11A FLT4 IGFBP7 TFF3 PEPD ARL6IP1 ZFP36L1 SELENBP1 CXCL14 SEMA3D ELK3 ANXA2 MFGE8 GYPC DIPK2B CD59 SYPL1 NR4A1 TPM1 ARL2 S100A10 APOE TSPO IGFBP2 SLC24A1 FGL2 FDPS SCGB3A1 CFD GPX4 PPP1R2 CLDN5 NPDC1 OAF HYAL2 PROX1 TRIOBP ECHDC2 XBP1 KRT18 RND3 LIMS1 VPS35L FRMD4B SLCO2B1 COLEC12 YBX1 TPM4 PLAT EFHD1 COL1A1 MGST2 TPM2 LITAF LDHB PGM5 CXCL12 GNAS NARF HOMER3 PLCG2 HEBP1 RHOBTB3 SFRP1 UTRN DCN PDPN STX7 FCGRT UBE2S CRABP2 BCAR1 HSPB1 DOCK5 GMFG ARHGDIB ARHGAP29 PPA1 EFEMP1 BCAP29 RPLP1 TBX3 LAMA4 EGFL7 TSPAN4 EGR1 BACE2 MAF GNAI2 KRT8 DAD1 CALCRL ABI3BP CAVIN2 CXCL2 ATP5F1E NFAT5 PARD6G ATF3 CD74 CD9 SH3BGRL3 IFI27L2 HLA-E GABARAPL2 APP LMO4 VIM PHLDA2 TBX1 RAMP2 CTSH MYL9 SPHK1 CD151 POLR2L GFUS MPP7 ECSCR MGP LAPTM5 LYVE1

Column: mmc3.xlsx-cluster_N21_marker_genes-Unnamed_0
Genes (1208): MTHFD2L TMSB4X SPATS2L EPS8 JAM2 UQCR11 NIT2 SUDS3 ELAPOR1 PSMB8 PCMTD1 PDZK1IP1 REXO2 HLA-E COPS2 SDC2 SPARC CALM1 FAM114A1 GPC3 ANG IFI27L2 TMBIM4 ADAM33 KIFAP3 FBL ELN CCDC80 HSPA8 CLTB RCN3 PRDX4 ITM2A CERCAM OSTF1 DHRS3 UBC ACTG1 COLEC12 SOCS3 CSTB RPS4X ITGAE C1R SYNGR2 IFI27L1 PODN SDF4 HSD17B12 CD151 CRISPLD2 FUNDC2 NBEAL1 NDUFA3 SMIM22 ARHGDIA MAGT1 DNAJC21 PODXL C3 RPS18 EIF3H ZNF503 ANXA1 SGCB SCGB3A1 FAM107B PHLDA2 PICALM TUBB YPEL3 CNPY2 SIGIRR HDAC2 ILK NT5C RPL11 HSPG2 CD99 CEMIP2 PNPLA2 COPS4 CLU REX1BD CCND2 ADIRF CD2AP FARP1 ITPRID2 U2SURP IFT22 MAGEH1 MCFD2 HLA-DPB1 RPL27A TP53I13 PRNP SSR4 MAFF HAPSTR1 SAMHD1 GLT8D2 CYB5R3 TRAPPC2L SLC25A5 ID2 BIN1 CALCOCO2 MT-ND1 BRD2 BGN RPL28 PLIN2 DNAJC10 PPIB GLTP MESD SH3YL1 OPTN LAMB2 DSG2 TRPS1 TMED4 ARL2 AXL COPB2 SURF4 ALDH1A1 HNRNPAB MT-ND4 RPS21 SKIL RPS2 ATP6V0D1 HBEGF YPEL5 EIF3A MBNL2 CRYAB IGFBP5 RPL21 FOS RPL13A PDIA6 PDIA3 TUBA1A COPZ2 REEP3 YIPF2 HTRA1 ABHD5 RARRES2 SSPN ADM EIF2S3 PTGFR RBMS3 TPM1 COX4I1 NECTIN2 ISG15 PLP2 RPS15A CRACR2B RAMP2 LAMA4 FGL2 RPL23A PQBP1 C11orf96 FOSB FHL1 SEMA3C MFGE8 PPP1R15A AHI1 RNASEH2C ATP1B1 RPL26 RPL19 TUBB6 HYAL2 DNAJA1 RSRP1 PKP4 PFN1 UAP1 SEC14L1 RPS27A CLDN5 NTPCR ITM2B TM4SF1 SYPL1 TPD52 GPNMB SFRP4 TCEAL7 DUSP1 SFPQ KLF4 SPTSSA ZFP36L1 ABCA5 ACTN4 PLAC9 BNC2 YIPF5 NHERF1 SRPX ALDH2 MORF4L1 JMJD8 ERRFI1 VKORC1 TFG PPP1R10 EIF2S2 SIL1 MSRB2 MAP1LC3B ARF6 FAM229B TCEA2 CYSTM1 MATN2 RAB11FIP1 PLK2 IAH1 LMAN1 PPP1R2 SLC39A6 RNH1 ELAVL1 HEXA RERG RBM17 PLD3 MARCKSL1 ID4 KLF2 SPIN1 CCL28 TMEM167A APOE C12orf75 NUCKS1 NUCLEOLIN CLEC11A IL13RA1 MT-CYB ZFHX4 LRP1 PCOLCE2 SNTB2 ATP6AP2 MFAP4 UBA52 SET TMF1 PCBP1 TSPO PPP1R14A PRKAR1A BLVRB DKK3 CXCL2 COL6A3 PPP1R7 SRGN CNOT4 MYL9 EMP2 CDV3 CITED4 CD47 PDCD4 CCN1 GREM1 TC2N SCPEP1 RPS19 EEF1A1 LAMP1 ETV6 BTG1 TRAF4 ERLEC1 NFKBIZ FAM177A1 MYL6B C8orf33 LMCD1 CTSF DSP EMP3 MT-ATP8 HES4 S100A1 RPS28 STRAP RHOB LRP10 FOSL2 NBL1 EID1 EGR1 OCIAD1 SRSF2 NPTN CTSL GNPTG ESAM RPS7 DYNLRB1 HNRNPC ECHDC2 TNFSF10 HLA-DPA1 SOCS2 RPL7 FGFR1 HBB TFF3 RTF1 HNRNPH1 LAMTOR4 COL16A1 TMED9 GTF2H5 CELF2 ZFP36L2 DCXR MRFAP1 FADS3 RAB13 S100A13 OS9 MYC SSC5D NPM1 MGP XBP1 IRX3 ADAMTS1 CCN5 IGFBP2 BAMBI CTDSP1 IL11RA NHERF2 TMEM248 EIF4A1 ASPH MARCKS BOD1L1 CCPG1 AHNAK2 CFL2 INTS6 HSPA2 PLAAT3 PTPRF DIXDC1 CHL1 PALLD AREG TIMP2 OSBPL8 KCNJ2 TMEM258 FXYD3 ANXA3 LGALS1 EEF1B2 EGR3 CD63 CPE COL1A2 PPP1CA ZC2HC1A PHLDA1 HEBP1 ARL4A PLCG2 JUNB H2AC6 ID1 ESD MXRA5 USP33 CD82 FUCA2 ETS2 B2M ZNF106 CLDN7 RPS8 CAPG PRDX5 JUN COL12A1 RPL12 AKR1C3 EIF4E PNRC1 GPX3 WEE1 JOSD2 NOP53 NFIA COL15A1 PIM3 HIPK3 LUM CFLAR VAT1 COL18A1 EIF3D VASP ARHGDIB ARL6IP1 CCN2 GSTP1 S100A10 ATP6V0E1 SYNGR1 NUCB2 DPP7 NR4A2 FKBP1A KRT8 RPS24 HSPE1 LRRC17 MGST3 H3-3A RPL22 IFT57 CHP1 RPL38 H3-3B NAMPT MAT2A IER3 SLC39A3 ANXA4 PRELP TMEM59 MXRA8 CCND1 EIF3E TWIST1 LRRN4CL SPCS2 AKR7A2 ATRX STC2 DNAJB4 TGFBR2 P4HB MAFB MRPL27 NRIP1 RPL29 HSPA1A RAB11A TINAGL1 DDX21 NPC2 SYF2 ANGPTL2 TMEM237 CBX3 RPL4 ACAT1 ZC3HAV1 EIF4A3 THBS2 ERF SH3BGRL3 SELENOP LTF ARHGAP29 BOC ABHD14A FXYD5 DEGS1 CBX4 DDX5 PLPP3 TOMM20 CLK1 ERI3 SOD1 RPL13 PTBP3 DCN LIMCH1 DPT CTTN CHCHD10 COL4A2 GGCT HSP90AA1 LRRFIP1 APP PRXL2A RPL6 LMAN2 SLC39A1 IDH2 LMNA NTRK2 ENO1 ARMCX1 SWI5 NUCB1 H2AZ1 ANTXR1 RPS25 GRHPR NR2F2 NFIB MAP3K13 PRDX1 NFATC3 ITGA6 RPL17 NACA LTBP3 KRT7 SNCG VMP1 MYH9 A2M JUND SPRY1 FXYD1 MYL12A OAF OLFML3 TSPAN14 GLG1 POLR2C CALM2 GPX8 RABAC1 MT1X SSR2 C14orf119 SERPINF1 ATRAID TMEM109 CLDN4 HNRNPD VMA22 LGALS3BP C1QTNF2 IER2 MRPL54 PXDC1 DCLK1 FKBP11 PECAM1 TIMP1 UBE2D3 S100A11 FKBP10 RBM47 TGFBR3 CAVIN3 KRT18 BABAM1 CSNK1A1 PAPPA2 BHLHE40 GPR108 TMEM176B SELENOM ANXA2 FKBP9 PRRX1 NUPR1 RNASE1 CDC42SE1 IGF1 SVIP CD36 RAC1 RPS20 CHID1 TMEM43 RPS3A MYDGF ANGPTL1 TXNDC15 SERINC2 GSN DDX1 RPL14 F10 MGST1 PI16 RPL34 UBXN1 EZR SSBP4 ARFRP1 FTL RACK1 FNBP1L COPRS AAMDC MKNK2 ZFAND5 MYLIP SYNE1 RNF19A RPL36A NDRG2 RPL7A EIF4B TOB1 PALMD PSMF1 RPL15 RPL8 ENG CD44 ZC3H15 PIGT HLA-DRB1 CRIM1 EFNA1 CAV1 IFITM2 NFIC EPCAM UBL3 TMEM176A XG ENAH DAB2 RPL18A PLTP SPINT1 CD9 SLC12A2 HLA-DRA HMGN2 NDN SDC4 PSAP CYTH2 ZBTB16 KDELR3 TMEM119 CYBRD1 ANP32B ACTR10 PRDX2 DDOST TSHZ2 TCTN1 MZT2B IER5 COL14A1 PDCD5 EIF3L HMGB2 AQP1 CD109 EML4 TAOK3 CBX6 MT1M GPAA1 TRA2B SAT1 NENF BCL3 TTC3 SYNE2 RNF5 S100A14 CAMTA1 ATP5F1E RPLP0 FNBP4 ADAMTS3 CST3 MSX1 GSTO1 FAM241A TAX1BP3 SPOCK1 FCGRT TACSTD2 RFNG IL1R1 LUZP1 TSTD1 AKR1A1 HOOK2 FBXO2 RGCC UBXN6 SLIT3 RPS17 SSR3 MGST2 METAP2 DST NUFIP2 ATF4 NAP1L1 MZT2A AOX1 ICA1 ZBTB20 UPF2 YIPF3 ARPC5L MXRA7 DHRS7 GNG12 GATA3 PTGIS PCOLCE SPON2 TRAM1 RPLP2 SARAF DUSP23 TRMT112 MRPS6 ZFAND6 SOD3 CPQ LTBP1 MEF2C TSC22D1 RRBP1 DGUOK RAB8B TAPBPL LMO4 STMN1 GMFG NR4A1 TMEM134 CFL1 MAST4 GTF2B PBX1 HNRNPA3 RALBP1 PRDX6 MORF4L2 AUTS2 SQSTM1 ANXA5 CLDN3 CAST C1GALT1C1 DPYSL3 PSMC5 MTPN PDLIM4 SEC61B RPL35 FIBIN LDLR TSPAN13 VAMP8 C1S RPS6 RPL31 PLEKHA5 YWHAQ RPS5 SPART PIGR RPS16 EMILIN1 TYMP CALR EFNB2 HIPK2 ARL6IP5 EPAS1 RBBP4 RPS14 RCAN1 EMP1 GNAI3 FEZ2 HSPH1 VEGFB RAB25 GSPT1 MAP1B EEA1 PIK3R3 FSTL1 CTSK ANTKMT DERL2 LGALS3 PARK7 RRAS JUP CRIP1 BOLA3 LOX COL6A1 COL1A1 AEBP1 CREB3L2 RPS15 DDAH2 PIK3R1 UBALD2 LPAR6 HMGN1 SLC40A1 SLC44A2 MT-ND4L PPP1R12A WWTR1 ATF3 CCDC57 SH3BP5 SLC39A13 LEPR CD24 SERPING1 RPL9 ANP32A TRIM8 EIF3J AOPEP REL FN1 ZG16B HSPA5 PTP4A1 EMC7 FSTL3 BCHE RAB34 DRAP1 RPS27 OLFML2B MT-ND3 SLPI LDHB NT5E CCNL1 MANF DDX3X BTG2 POLR2F CHD1 RTN4 CRABP2 CSRNP1 COL5A1 AFDN TUBA4A TAF1D MRPS34 PDLIM2 CTNNB1 FABP4 CSRP2 ZFP36 KDM6B ARL3 WFDC2 CD81 ELF3 KIAA1217 RPL27 TCEAL4 MIA3 TRA2A ECM2 DNPH1 ABI3BP MDH1 FAM133B HBP1 VCAN RBP7 MAL2 VIM MTUS1 GLT8D1 RPL37 A4GALT NR2F1 BBLN MIF TGFB1I1 TXN2 EFHD1 CCNG2 FMOD GADD45GIP1 SOD2 IST1 GALNT1 SERTAD1 RPL5 RPSA HEXB HNRNPA1 TSPAN4 CDON RUNX1 ARHGAP18 LYPLA1 PTGES3 UBA1 AZGP1 ENPP2 ZCCHC17 FAM3A B4GALT1 UBE2S ECRG4 RPL35A YTHDC1 SFRP2 RPS26 ANXA11 PSMD2 AFF4 RPL36 SNX2 SORBS2 CCND3 TPM3 COL6A2 PFDN5 FKBP8 AR PAFAH1B1 MMP2 SEC61G ASPN IRF1 INSR LSM4 TMSB10 PERP CDKN1A PDGFRL PCF11 IFNGR2 ELOVL5 AP2A1 AIF1L TMED10 ORMDL1 CREG1 PLXDC2 S100A6 YBX1 TM4SF18 GET3 HYI LAMP2 CTNNBIP1 CTSH COPE MYO6 NEDD4L HLA-DMA SRSF3 FNDC3B SLC8A1 GEM IGFBP3 GAS1 BEX3 ATP5MC2 RPL3 GLRX3 PTMA BZW1 CCSER2 HSP90AB1 SOX9 H4C3 PMP22 C12orf57 DPM3 CCS RBPJ KDELR1 LTBP4 CTSB CMPK1 ITPR2 EGFL7 RPN2 PPIA UBE2E2 BST2 HES1 TCIM RHOC BAZ1A GNAQ PRLR STAT3 TIMM10 ETS1 IDS SEC22B CCDC85B MYO1B COX7C EIF5B RPS3 CTSD PABPC1 HSPB1 APOD PLEC TMBIM1 BCAM CPVL KTN1 DYNC1I2 ISG20 RBMX CD59 TSPAN15 CTBP2 ARL1 PHLDA3 CHPT1 MT-ATP6 CHMP1B CKS2 HSP90B1 ETF1 MUC1 SEC31A OLA1 ARRDC1 MAGI1 SCGB2A2 KRT19 PKM P4HA2 TMEM9 RPL23 MEIS2 TMOD1 H2AZ2 COL3A1 RPL37A PHPT1 TNXB OGN P3H3 IGFBP6 SMIM19 TIMM13 COL5A2 CYCS HDLBP CPXM2 S100A4 THBS1 CISD1 NNMT KCNMA1 ISCU SOX4 KLF6 DUSP5 HSPD1 MMP23B POGLUT3 TMX4 MCL1 ARF1 CMTM6 RRAGA DAD1 CAMK2N1 FKBP2 PLPP2 S100A16 ETNK1 LIMA1 SMPD4 IGFBP4 MRC2 RPLP1 MT-ND5 FASN ANGPTL4 TMED3 SGCE RPL32 CDC42EP5 DBI KRT15 TMEM98 PPIC UACA NME3 MGLL PSMA1 DSEL LRPAP1 PSMB6 MTCH1 DUSP6 COPA MT-ND2 LIFR LAP3 MIDN VWF RPS9 FABP5 CD34 GABARAPL2 CD74 RPL10A NDUFS6 CHMP1A CCDC107 NUDT14 RPL41 SPINT2 SLC3A2 VDAC3 CCT7 HCFC1R1 ABRACL EIF5 SELENOF PAM RPS29 NTN4 ITGAV RECK SLC38A1 SVIL LITAF SLC39A7 PABPC4 H2AX TENT5A SLC25A6 HM13 SEMA3B TBX3 FBLN1 CHPF RASD1 NFIX NFE2L2 CIRSR SCAF11 FKBP7 FAP PTP4A2 VEZF1 CEBPD TBC1D9 ECM1 HNRNPM GCSH TPT1 DNAJB1 RBBP7 BICC1 WSB1 OCIAD2 YIF1A CTNND1 ATP5ME PSMB1 IFI27 HADHB RPS12 COL4A1 PGRMC1 RPL39 CZIB FAM162A PJA2 EFEMP2 CMTM8 UTRN SERBP1 HLA-B RBIS

Column: mmc3.xlsx-cluster_N22_marker_genes-Unnamed_0
Genes (950): IMPDH2 ARPC1B LPAR6 CD248 CD320 SNF8 IER5 ADRB2 SLC27A3 ELOVL5 BLVRB PRXL2A PCOLCE CLTA RUNX1T1 KRT19 UVRAG CFLAR SLFN5 SURF4 TRAM1 RFLNB RALGAPA2 CLEC2B TC2N CADM2 NHERF2 SEC14L1 BTG2 MRPS6 IFITM3 IGFBP4 SDC4 MLEC HES4 OAF HBB IL11RA GNAI2 RPS4X FOSL2 TPM2 RPL35 ANGPTL2 OMD MMRN2 RPS27 RPS5 CA4 NTHL1 PTMS LGALS8 CRACR2B PSMB8 RPL37 YIF1A SPARC TMEM109 RPS28 PDGFRL RPS12 ELK3 EMCN AFAP1L1 RPS29 WFDC2 CDKN2C MT-CYB NRP1 MYC RPL13 FGF7 GATA3 LSM5 HMGN2 GNG11 ERGIC3 TCF15 USP22 MGMT RPS20 EDNRB ATOH8 MT-ATP6 CALR CPXM1 RNH1 FERMT2 SGK1 ARHGAP29 TNFSF12 EMP3 HSD17B13 HNRNPC HEBP1 IFI44 COA3 RPS2 ZEB1 CHL1 PDCD4 TMEM47 FHL1 FAM107A IL32 C1S LAP3 SCGB3A1 SH3BGRL2 RSRP1 RAB11FIP1 PPP1R14A C16orf89 PLSCR1 RPL39 EZR FKBP9 CHPT1 APOE CSKMT KIF25 NPDC1 TUBB2A SERINC2 LEPR CUTA TXNIP TMED2 PDCD10 SEPHS2 INMT VWA1 STMN1 COL6A1 BCAP29 FAM114A1 HSPG2 PPIC GSTO1 MXRA7 MRPL17 LDHB S100A16 IFI16 KDELR3 RBMS2 OLFML3 PRDX4 MICOS10 SLFN11 ARL2 RPL27 CARD8 LARP6 SCPEP1 FAM89A LRMDA GIMAP1 ATP5MG TMED9 RAN CYP4B1 FXYD3 MAP1LC3A TMEM258 RDX GADD45GIP1 RPL32 RPLP0 CDC42BPA EIF4B RPS11 UACA SNRPD2 RPL23A NDRG2 SLC14A1 MXD4 MT1M NOP10 CAT RPS26 ECRG4 SNX6 TPRKB EMC2 STAT3 RPL17 FCN3 KANK3 RBMX THBS2 MYO1C LGALS3BP GNAS NOSTRIN IER2 SOD1 CLIC5 LAPTM5 ARL4A EMC10 LEPROTL1 EFHD1 ACTN1 SWAP70 IFNGR1 SERTAD1 LUM STARD10 FABP5 RARRES2 CDC37 HSPA5 VSIR NOP53 GPR146 SNX17 RECK ADGRG1 COL1A2 RPL23 ATP5F1A TNFRSF10D GMFG ATP2B4 NEDD4L CEBPB DNAJA1 GPIHBP1 MUC1 SOX9 EPAS1 TPM3 ZG16B CFD FXYD1 RPS9 IGFBP2 FXYD6 ELAPOR1 ANXA1 RPSA C1R IFI35 EGFR ISG15 FGL2 S100A13 SELENOP AKT3 BRI3 RBM47 ATF3 PDGFRA SASH1 SPARCL1 HEG1 GYPC LMCD1 H2AZ1 CRYAB ATP1B1 CYYR1 CD81 CTSA PLVAP ESAM KTN1 PLAAT4 FAM107B MRC2 RPL4 PLAC9 GSN YES1 ETS1 RPP30 MT-CO1 ABLIM3 NCOA3 KRT10 S100A6 RNF130 CALCRL NUDC SEC62 CTHRC1 KRT15 IRF1 CRABP2 ADM PCOLCE2 F10 PIGR PARVB LGALS1 SORBS2 CD63 PPDPF EGR1 XAF1 RPL9 CAVIN3 LGALS3 RORA CDKN1C EGFL7 EPHX1 SH3BGRL3 LIMA1 VIM DUSP1 ENG MAFF CDH5 APOD CHMP2A GPX4 ARHGAP21 SAP18 MGST2 CD24 MFGE8 CCDC57 ISLR KRT7 ARHGAP18 RPL22 HOOK2 COX7A1 CCDC80 CLDN5 SPTSSA CDC42 TGFB1I1 RPL31 ACKR3 NTAN1 RPL18 CDC26 KLF4 MYL12A TCEAL4 RPL7 DCN TUBA1A PDK4 KDR GLRX IFI27 EIF3E LHFPL6 PER3 RPL12 MFAP4 HBEGF TIMP2 CLEC14A FARP1 CCDC85A CRIP1 CCL28 RPL37A RAP1A CTSK PXDC1 DPT PTGDS PECAM1 NDUFA12 LEPROT GDF10 LAMB2 SNRPD1 IDH2 MT-ND2 ZBTB20 PPIB ID4 RASAL2 CAV2 NQO1 MGST1 GNAI1 PDE2A TGFBR2 PDIA3 PDIA6 CLDN7 WEE1 DHRS3 UTRN RPS6 GAS6 BCL3 FSTL1 MEOX1 ITGB1BP1 VEGFB NFIA PSMB6 CHP1 RPS17 PODN CD34 CXCL14 THY1 RPL34 ZNFX1 THUMPD2 CFH PTGER4 ABCA8 LTF S100A11 CCM2L ATP5PF RHOC ID3 FST SLIT3 COX7C RPS14 SPINT1 CD36 TFF3 CAP1 CHRDL1 VAMP5 XG PSMB9 HMGB1 MGST3 PTPRF RTN4 MSN AEBP1 GULP1 HLA-DPB1 SFRP2 RPS15A VDAC3 ADGRL4 COL16A1 SRGN IFIT1 ITIH5 FAM167B TAGLN2 BHLHE40 PERP KLF2 SPINT2 TMEM255B RASIP1 NR2F2 INSR KLF6 PLD3 FDPS NDUFB4 HSP90B1 PIH1D1 ANXA5 KRT8 PSMB1 SLC25A6 BTNL9 CLU EPB41L2 NAP1L1 UBB PTPRA METTL9 NRP2 B2M CYSTM1 ZFP36 MFAP5 PDLIM2 RPL18A HSD17B11 CD164 SRI SLPI GABARAPL2 TACSTD2 TSTD1 GPNMB ELF3 FASN SLC5A3 RPL5 ALYREF CD109 TSPAN15 OSBPL1A NRN1 MMP2 TRA2B OCIAD1 PHLDA1 LDHA FABP4 RPLP1 EVL JAM2 RAB13 PDLIM1 ID1 NDUFS6 ABI3BP FMO2 OCIAD2 TMEM37 COL4A2 TLE5 EID1 MGLL CYBA RAMP2 ECSCR TNFSF10 RPS25 CRHBP PRELP CHMP5 SVEP1 WASF2 BAMBI SRP14 RAB8B DAD1 AZGP1 DDR2 TRPS1 SMIM22 C2CD4B SLC12A2 AKR1C1 ACTR2 HOXB7 TIMP4 PPARG IMP3 SF1 TMEM50A HNRNPA1 ITM2B TACC1 IFITM2 HSP90AA1 HSPA1A COL15A1 CETP GAS1 SP100 RPS21 PSMC5 ZFAND2A S100A10 NOVA1 SNX3 TMTC1 IFI27L2 DIPK2B PSME2 TJP1 XBP1 NDUFAB1 TMBIM4 CCDC85B MGAT1 RGS5 HYAL2 RESF1 DLC1 PMS1 ICAM2 HYCC1 CTNNBIP1 FLT1 DSP RPL21 RPL10A EIF1B CCDC69 CD9 LRP1 GIMAP6 BAALC A2M VAMP8 BST2 MSRA VWF AP1S2 CCDC107 TMSB10 CDC27 SYAP1 CD99 SNRPG TMEM176B CLDN3 ACVRL1 CPNE2 ATRAID CARHSP1 CTSL CLTB SESN3 HSPA8 FTL RPS27A DUSP6 EIF3L AADAC GPX3 TINAGL1 NPR1 CCN5 AKR1C2 PRDX1 SLC39A6 ARL1 ITGA1 ASPN PHLDA2 IFI44L CALM1 ITM2A MIF STXBP6 LAMC1 TNFRSF4 C1orf54 PABPC4 POMP SSB HLA-DPA1 CTNNB1 ADAMTS1 RAMP3 SOD3 RPL36A EFEMP2 FAM241A RPL15 RPL13A CST3 SERPINF1 RNF13 RAB25 RERG GPC3 EMC7 TBCA AIDA NOTCH4 DCXR VMP1 FBLN5 ZC3HAV1 RPL3 TNNT3 SPTBN1 MX1 DCTN3 RPL29 RPS16 CAVIN1 RPL35A TRAF4 RPL6 KRT18 BTF3 ABHD17A MRPL18 SELENOW PEPD MAL2 TMEM176A COPZ2 EEF2 MGP FEZ2 SDCBP TMEM179B ITGA6 PTRHD1 TPM4 VEGFC LAMA4 EPCAM FCGRT MT-ND1 CELF2 GUSB CD58 GTF2H5 CPB1 SERPINH1 S100A1 SUMO2 RPS3A TCF4 UQCRH RPS3 RBP7 COL6A3 GIMAP7 RNASE1 FBN1 PITPNC1 PRDX3 ATP1A1 SOX4 SHROOM4 RABAC1 CAPN2 STC2 UBE2L6 PSMA7 PLTP OGN NBL1 HMGN1 CLIC1 JCAD PDZK1IP1 HSPH1 C1D TAF10 EIF3H APOL1 ATP5PD MEF2A SLC38A1 LPL RPS19 NDUFAF3 NHERF1 TIMP3 AQP7 FXYD5 LYSMD2 CXCL12 RRAS KLHL5 EFNB2 MYL12B TM4SF18 CALCOCO2 S100A4 KDELR1 CABP1 CTSZ NPM1 ISOC1 PABPC1 DDIT3 TCN2 ANXA11 HLA-DRA RPL14 AREG JDP2 RPLP2 HLA-DMA ARLN EIF2S1 IGFBP6 CHMP4B CD300LG CCNG2 NNMT RSAD2 GIMAP8 SPTLC2 NAA10 MXRA8 CD93 MT-CO3 YWHAH COL4A1 SERP1 ANXA2 MT-ND5 ABCA6 RPL38 RNF7 IFI27L1 MT-ND4 MTUS1 DNAJB1 MBNL2 HLA-A SOX18 MT-ND3 TNXB DTWD1 ECM2 RAB5C SH3YL1 ADGRF5 WARS1 PRDX6 GIMAP4 CYGB MRPS18C ROBO4 HSPE1 HLA-C FKBP1A LYL1 ADAMTS9 FADS3 RPS8 CARD16 MYCT1 LDB2 FBLN1 CD40 NICOL1 RPL28 SUDS3 CTSD PSMC1 MYL6 PLBD1 C3 PPFIBP1 EIF3J SRPX DNASE1L3 CLEC3B SRP9 UBE2S ARPC3 GTF2B BCAP31 SFRP1 TMEM14C RUNX1 COL6A2 PLXDC2 CLDND1 TAGLN CLDN4 CDH13 RHOA RPL36 HLA-DRB5 PALMD PLPP2 SCGB2A2 CD74 HERC1 NSA2 SNAI1 TMEM88 FBLN2 RPS15 SPCS2 SMIM7 REX1BD OAT CHD9 NUCB1 ABCA9 ATP5MC2 CSNK1A1 EIF1 NTN4 MT-CO2 PLAAT3 ATP5MC3 PLPP3 IRX3 LMNA SERPING1 MYDGF DDAH2 TFPI2 DHRS7 EFNA1 RACK1 ANXA3 CYB5R3 F8 ECHS1 AOPEP UBA52 FLOT1 DSTN SMAD5 LAMTOR1 EMP2 FBL PTPRB TSPAN4 TSPAN13 TMEM204 MOB2 YWHAZ PLPP1 MEOX2 MORF4L1 RPS18 BLOC1S1 S100A14 RANBP1 TMSB4X PLS3 AMD1 ADH1B CITED4 RPL27A LSM6 SERPINI1 HLA-DRB1 DAB2 RPL41 EEF1A1 CAV1 RPL26 GABARAPL1 TAMALIN NR4A2 NINJ1 TPD52 DPYSL2 IRX2 RPS23 CAMK2N1 NES PRRX1 OSTF1 DYNLL1 HLA-E PGK1 MXI1 RGCC UGP2 CAVIN2 TXNDC15 ITGB1 SRSF3
